Source: Rummagene, which extracts columns of genes from supplementary tables. Genes are given as human symbols even where the study used another organism, and not in the table's order.

Genes (7): GAPDH, CD83, CD163, CD68, CCL5, IL10, MRC1
Column: 41419_2025_7391_MOESM2_ESM.docx-0-Unnamed_0

Paper: PMC11794714
